Paper: PMC8824894
Gene lists read by software from the paper's tables and supplementary files (Rummagene). Names were converted to human gene symbols, whatever the organism studied; row order is not kept.

Column: jcav13p0877.nxml--Name
Caption: signalling pathway” compared with CENPF_Low samples (Figures 7A-B). The transcriptional expression profiles of the **4**  Identification of hub genes by cytoHubbaHRASKRASAKT1MAPK1MTORMAP2K1GRB2SHC1MYCAKT2
Genes (5): CENPF, CYSLTR1, GLDN, PIGR, SCGB3A1

Column: jcav13p0877.nxml--Gene_Name
Genes (10): AKT1, AKT2, GRB2, HRAS, KRAS, MAP2K1, MAPK1, MTOR, MYC, SHC1
